Source: Rummagene, which extracts columns of genes from supplementary tables. Genes are given as human symbols even where the study used another organism, and not in the table's order.

Genes (1293): AARS1, ABCA13, ABCA2, ABCC9, ABHD11, ACAA2, ACAD9, ACADVL, ACAT1, ACAT2, ACE, ACO2, ACOT13, ACP1, ACP2, ACSF2, ACSL1, ACTB, ACTBL2, ACTC1, ACTG1, ACTN1, ACTN4, ACTR1B, ADAM10, ADAM17, ADAM28, ADAM9, ADAMTS14, ADCY6, ADGRF1, ADGRG1, ADGRG6, ADH5, ADRM1, AEBP2, AGA, AGFG1, AGR2, AGRN, AHNAK, AIFM1, AIP, AK2, AK4, AKR1A1, AKR1B1, AKR1C3, ALCAM, ALDH18A1, ALDH1A2, ALDH1A3, ALDH1B1, ALDH2, ALDH9A1, ALDOA, ALG2, ALMS1, ALYREF, AMPD2, ANGPTL6, ANGPTL7, ANP32A, ANP32E, ANXA1, ANXA11, ANXA2, ANXA3, ANXA4, ANXA5, AOX1, APEX1, APMAP, APOL2, APP, APRT, ARCN1, ARF4, ARHGAP24, ARHGAP32, ARHGAP35, ARHGDIA, ARK2N, ARPC4, ARSB, ARSD, ARSL, ART4, ASAH1, ASIC4, ASPH, ATAD2, ATG2A, ATIC, ATP13A1, ATP1A1, ATP1B1, ATP1B3, ATP2A2, ATP2C1, ATP5F1A, ATP5F1B, ATP5F1C, ATP5F1D, ATP5ME, ATP5PB, ATP5PD, ATP5PF, ATP5PO, ATP6AP1, ATP6V1B2, B3GALT2, BAG1, BANF1, BCKDHB, BDH1, BID, BLTP1, BLVRB, BMPR2, BNIPL, BOLA2, BOLA3, BSG, BTF3, BTF3L4, C1QBP, C1QTNF2, C1orf141, C2CD2L, CACNA2D1, CACYBP, CADM4, CALD1, CALM1, CALR, CALU, CAND1, CANX, CAP1, CAPG, CAPN9, CAPNS1, CAPRIN1, CAPZA1, CAPZA2, CARD14, CARHSP1, CASD1, CASK, CAST, CAT, CAVIN1, CBR1, CBX1, CBX3, CBX5, CCDC47, CCDC6, CCN2, CCT2, CCT3, CCT4, CCT5, CCT6A, CCT7, CCT8, CD151, CD1B, CD40, CD44, CD47, CD59, CD68, CD74, CDC37, CDC42, CDC50B, CDCA2, CDCP1, CDK5, CDKN2AIP, CDV3, CEACAM1, CEACAM8, CELF1, CELSR2, CEMIP2, CEP162, CEP295, CERS2, CFAP36, CFL1, CFTR, CHCHD10, CHCHD2, CHCHD3, CHCHD4, CHMP4B, CIRBP, CKAP4, CLASP2, CLEC10A, CLIC1, CLINT1, CLMN, CLN5, CLNK, CLPTM1, CLPX, CLTB, CLTC, CMC1, CMC2, CMPK1, CNBP, CNDP2, CNN2, CNNM2, CNPY2, CNTNAP2, COL15A1, COL1A2, COL6A1, COL6A3, COLGALT1, COMT, CORO1C, COTL1, COX4I1, COX5A, COX5B, COX6A1, COX6B1, COX7A2, COX7C, CPD, CPNE1, CPOX, CPSF7, CPVL, CREG1, CRELD1, CRELD2, CRTAP, CRYBA2, CRYBG3, CRYZ, CSDE1, CSE1L, CSMD3, CSNK2A1, CSRP1, CSRP2, CTBP1, CTBP2, CTBS, CTNNA1, CTNNB1, CTNND1, CTSA, CTSB, CTSC, CTSD, CTSL, CTSV, CTSZ, CTTN, CXorf66, CYB5A, CYB5B, CYCS, CYFIP2, DAZAP1, DBN1, DBNDD2, DBNL, DCAF6, DCBLD1, DCBLD2, DCP1B, DCTN3, DCTN6, DDAH1, DDAH2, DDB1, DDOST, DDRGK1, DDX17, DDX18, DDX39B, DECR1, DHX9, DLD, DLEC1, DLG1, DLST, DNAH1, DNAH14, DNAH9, DNAI4, DNAJA2, DNAJB11, DNAJC13, DNAJC19, DNAJC3, DNAJC8, DNASE1, DPP7, DPYSL2, DR1, DSCAML1, DSG2, DSP, DSTN, DTYMK, DUSP9, DYNC1H1, DYNC1I2, ECE1, ECE2, ECH1, ECHS1, ECSCR, EDF1, EEF1A1, EEF1A2, EEF1B2, EEF1D, EEF1G, EEF2, EFNA5, EGF, EGLN1, EIF1AY, EIF2A, EIF2S1, EIF3B, EIF3F, EIF3I, EIF3J, EIF4A1, EIF4ENIF1, EIF4H, EIF5A, EIF6, ELAPOR1, ELAVL1, ELL2, EMB, EMC1, EMC10, EMD, ENO1, ENOX1, ENPP4, EPB41L1, EPB41L2, EPB41L3, EPB42, EPCAM, EPDR1, EPPK1, EPS8, ERAP2, ERBB2, ERBB4, ERH, ERLIN2, ERMP1, ERO1A, ERP29, ERP44, ESD, ESYT2, ETFA, ETFB, ETHE1, ETV6, EZR, F11R, F3, FAF2, FAM114A2, FAM234A, FAM3C, FAM50A, FAM81B, FARSA, FASN, FBN2, FBXL8, FBXO5, FCGBP, FH, FKBP2, FKBP3, FKBP4, FKBP9, FLNA, FLNB, FLOT1, FLT3, FNBP1L, FNBP4, FOXP2, FUBP1, FURIN, FUS, G3BP1, G6PD, GAA, GABRG1, GALNT17, GALNT2, GANAB, GAPDH, GAPDHS, GAS2L3, GAS7, GATD3, GBA1, GCDH, GCN1, GCNT3, GCSH, GDE1, GDI2, GDPD2, GFM1, GFY, GGH, GGT7, GIN1, GLB1, GLG1, GLO1, GLRX3, GLRX5, GLUD1, GMFB, GMPS, GNAI2, GNAS, GNB1, GNB2, GNB4, GNG12, GNS, GOLM1, GOSR2, GOT2, GPAM, GPBP1, GPD2, GPI, GPR148, GPRASP3, GPRC5A, GRB7, GREB1, GRIK3, GRM5, GRN, GRPEL1, GSK3B, GSN, GSR, GSS, GSTP1, GUCY2C, H1-4, HADH, HADHA, HADHB, HDGF, HDLBP, HEXB, HFE, HHLA1, HIBADH, HINT1, HINT2, HIP1R, HK1, HLA-B, HLA-C, HLA-DPB1, HLA-DQB2, HLA-DRA, HLA-DRB1, HLCS, HMGA1, HMGB1, HMGB3, HMGCS1, HMOX2, HNRNPA0, HNRNPA1, HNRNPA2B1, HNRNPA3, HNRNPAB, HNRNPC, HNRNPD, HNRNPDL, HNRNPF, HNRNPH1, HNRNPH2, HNRNPH3, HNRNPK, HNRNPL, HNRNPM, HNRNPR, HNRNPU, HNRNPUL1, HNRNPUL2, HOXD12, HPRT1, HPS3, HSD17B10, HSD17B4, HSDL2, HSP90AA1, HSP90AB1, HSP90B1, HSPA13, HSPA1A, HSPA2, HSPA4, HSPA5, HSPA8, HSPA9, HSPB1, HSPD1, HSPE1, HSPG2, HSPH1, HTATIP2, HTATSF1, HTRA2, HYAL2, HYOU1, IARS1, ICAM1, IDH1, IDH2, IDH3A, IDH3B, IDH3G, IDI1, IFT46, IGF2BP2, IGF2R, IGFBP3, IGFBP7, IKBIP, IL18, ILF2, ILF3, ILKAP, IMMT, IMPDH2, INF2, INSIG1, ISCA2, ITGA1, ITGA2, ITGA3, ITGA6, ITGAV, ITGB1, ITGB3, ITGB4, ITGB5, ITGB6, JPT1, JUP, KARS1, KCMF1, KCNE1, KCNH5, KDM3B, KHK, KHSRP, KIAA0319L, KIF1C, KIF23, KLK6, KMT2A, KMT2C, KPNA4, KPNB1, KRT17, KRT18, KRT8, KTN1, L1CAM, LACTB2, LAMA1, LAMA3, LAMA4, LAMA5, LAMB1, LAMB2, LAMC1, LAMP1, LAMP2, LAMP3, LAMTOR1, LAP3, LASP1, LCN2, LCP1, LDB1, LDHA, LDHB, LETM1, LGALS1, LGALS3, LGALS3BP, LGMN, LIG3, LIN7C, LINGO1, LMAN1, LMAN2, LMF2, LMNA, LMNB1, LOC102724594, LONP1, LONP2, LPP, LRIG2, LRP1, LRP6, LRPAP1, LRRC56, LRRC59, LRRC8C, LRRFIP1, LTA4H, LY6E, LY75, M6PR, MACROD1, MAN2B1, MANF, MAP4, MAPK1, MAPRE1, MARCKS, MARCKSL1, MAT2A, MAT2B, MATR3, MAVS, MBNL1, MBP, MCFD2, MCM2, MCM3, MCM4, MCM7, MDH1, MDH1B, MDH2, MEF2A, MEGF11, MEGF8, MELTF, MESD, METAP1, MFAP3L, MGA, MICALL2, MID1, MIEN1, MIF, MIX23, MLEC, MORC4, MPST, MPZL1, MPZL2, MROH2B, MRPL12, MRPL49, MRPS22, MRPS25, MSI2, MSN, MSRA, MST1R, MTAP, MTDH, MTHFD1, MUC5AC, MVP, MX1, MYADM, MYBPC1, MYCBP2, MYH9, MYL12A, MYL6, MYLK, MYOF, NAA10, NACA, NAE1, NANS, NAPA, NAPRT, NASP, NBEA, NBEAL2, NCAM1, NCAPH, NCEH1, NCLN, NCSTN, NDUFA2, NDUFA7, NDUFA8, NDUFB1, NDUFB10, NDUFS6, NETO1, NEUROG1, NEXN, NHERF1, NIPA1, NIPSNAP1, NIT2, NLN, NLRC3, NME1, NME2, NNT, NOMO3, NONO, NPEPPS, NPM1, NPR3, NPTN, NRAS, NRXN2, NSDHL, NSF, NT5E, NTNG2, NUCB1, NUCB2, NUCKS1, NUCLEOLIN, NUDC, NUFIP2, NUTF2, OCIAD1, OGDH, OLA1, OPA1, OPRM1, OR10AG1, OR6Q1, ORC2, OS9, OSGEP, OSMR, OXCT1, P2RX4, P2RX6, P3H1, P4HA1, P4HA2, P4HB, P4HTM, PA2G4, PABPC1, PABPN1, PAF1, PAPOLA, PARD6B, PARK7, PBXIP1, PC, PCBD1, PCBP1, PCBP2, PCDH11Y, PCDHA1, PCDHGA9, PCMT1, PCNA, PCNP, PDCD1LG2, PDCD6IP, PDGFRB, PDHA1, PDHB, PDHX, PDIA3, PDIA4, PDIA6, PDLIM7, PDZD8, PEA15, PEAR1, PEF1, PEG3, PEPD, PEX19, PFKP, PFN1, PFN2, PGAM1, PGAP3, PGD, PGK1, PGK2, PGLS, PGRMC1, PHB1, PHB2, PHGDH, PHLPP2, PICALM, PIEZO1, PIEZO2, PIGT, PITPNB, PITPNM1, PKM, PLAUR, PLBD1, PLBD2, PLCB1, PLCE1, PLCXD2, PLD3, PLIN3, PLOD2, PLOD3, PLP2, PLS1, PLXNA2, PLXNB1, PLXNB2, PML, PMPCB, PNP, PNPT1, POFUT1, POFUT4, POGLUT3, POLE, POLG, PON2, POR, POTEJ, PPA1, PPA2, PPARGC1A, PPIA, PPIB, PPID, PPL, PPME1, PPP1R11, PPP2CB, PPP2R1A, PPP2R3A, PPT1, PRDX1, PRDX2, PRDX3, PRDX4, PRDX5, PRDX6, PRF1, PRICKLE1, PRKCSH, PRKDC, PRPF31, PRPF38B, PRPS2, PRRC1, PSAP, PSMA1, PSMA2, PSMA3, PSMA5, PSMA6, PSMA7, PSMB2, PSMB3, PSMB6, PSMB9, PSMC1, PSMC2, PSMC3, PSMC4, PSMC5, PSMC6, PSMD11, PSMD3, PSMD4, PSMD6, PSME2, PSME3, PTBP1, PTCHD1, PTGDR2, PTGS2, PTMA, PTMS, PTPN13, PTPRF, PTPRJ, PTPRK, PTPRQ, PUF60, PURB, PVR, PYCR1, PYCR2, PYGB, RAB11A, RAB11FIP2, RAB11FIP5, RAB5C, RAB6C, RAB7A, RAC2, RACK1, RALA, RALB, RALY, RAN, RANBP1, RANBP17, RANGAP1, RAP1B, RAPH1, RASGRF2, RASIP1, RBBP4, RBBP7, RBM3, RBMX, RCC2, RCN1, RCN2, RDH11, REEP5, REXO2, RFTN2, RGL1, RGS22, RHOBTB2, RHOC, RHOG, RIDA, RNASET2, RNF130, RNF149, RNF185, RNPEP, RPA3, RPIA, RPL10A, RPL11, RPL12, RPL13A, RPL17, RPL18, RPL21, RPL22, RPL23, RPL23A, RPL26, RPL29, RPL30, RPL31, RPL36, RPL37A, RPL4, RPL5, RPL6, RPL7, RPL7A, RPL8, RPL9, RPLP0, RPLP1, RPLP2, RPN1, RPN2, RPS12, RPS14, RPS18, RPS19, RPS2, RPS20, RPS23, RPS25, RPS28, RPS3A, RPS4Y1, RPS5, RPS6, RPS7, RPS8, RPSA, RRBP1, RTCB, RTN3, RTN4, RUVBL1, RUVBL2, RXFP4, RYBP, S100A10, S100A11, S100A14, S100A16, SAE1, SAMM50, SARNP, SARS2, SBF2, SCARB1, SCCPDH, SCD, SCP2, SCRIB, SCRN1, SCUBE3, SDF2, SDF2L1, SDF4, SDHA, SEC61B, SEL1L, SEL1L3, SEMA4B, SEMA7A, SENP6, SERBP1, SERPINA1, SERPINA3, SERPINB11, SERPINB3, SERPING1, SERPINH1, SETSIP, SF1, SF3B2, SF3B5, SFN, SFPQ, SFXN1, SGK2, SGSM2, SH3BGRL3, SHE, SHMT2, SIGIRR, SKIC8, SLC12A2, SLC25A11, SLC25A24, SLC25A3, SLC25A5, SLC3A2, SLC44A1, SLC5A11, SLC6A5, SLITRK1, SMARCC1, SMS, SNCA, SND1, SNRPA1, SNRPC, SNRPD2, SNRPD3, SNRPE, SNX12, SNX27, SOCS6, SOD1, SOD2, SOD3, SOX2, SPCS2, SPINT2, SPOCK2, SPTAN1, SPTBN1, SPTLC1, SQOR, SRI, SRP14, SRP19, SRP9, SRRM2, SRSF1, SRSF11, SRSF3, SRSF9, SSB, SSBP1, SSR2, SSR4, ST14, STAB2, STAU1, STIM1, STIP1, STMN1, STOML2, STT3A, STT3B, STX7, SUB1, SUCLG1, SUCLG2, SUMF1, SUMF2, SUMO3, SUSD1, SYAP1, SYNCRIP, SYNM, TACSTD2, TAF15, TAGLN2, TALDO1, TAP2, TAS1R3, TAS2R40, TATDN2, TBCA, TBCB, TBL1XR1, TCP1, TENT5A, TET1, TFRC, TGM2, THBS1, THEM6, TIAL1, TIGD2, TIMM13, TIMM8A, TIMM9, TIMP1, TINAGL1, TKT, TLN1, TMED10, TMED4, TMED9, TMEM109, TMEM114, TMEM184B, TMEM200A, TMEM225, TMEM263, TMEM41B, TMPO, TMSB10, TMSB4X, TMX1, TMX2, TNFRSF11A, TNRC6A, TNRC6B, TOMM34, TOMM40, TOMM6, TOMM70, TOR1AIP1, TOR1AIP2, TOR4A, TPBG, TPCN1, TPD52, TPD52L2, TPI1, TPM1, TPM3, TPP1, TPR, TPT1, TRAP1, TRIM24, TRIM28, TRPM7, TSC22D1, TSC22D2, TSFM, TSNAX, TSPAN8, TST, TTC39A, TTN, TUBA1B, TUBA1C, TUBA4A, TUBB, TUBB3, TUBB4A, TUBB4B, TUFM, TXN, TXNDC11, TXNDC12, TXNDC15, TXNDC17, TXNDC5, TXNL1, TXNRD1, U2AF2, UBA1, UBA2, UBB, UBE2I, UBE2L3, UBE2N, UBE2Q1, UBE2Z, UBLCP1, UBQLN2, UBR1, UBXN4, UFD1, UGGT1, UGT1A9, UPF2, UQCRB, UQCRC1, UQCRC2, UQCRFS1, UQCRH, USO1, USP42, VAPB, VASP, VAT1, VCL, VCP, VDAC1, VDAC2, VDAC3, VIM, VPS37B, VTCN1, WASL, WBP2, WDR1, WDR17, WDR7, WFDC2, WIPF1, WRNIP1, XRCC5, XRCC6, YBX1, YBX3, YIPF2, YIPF5, YWHAB, YWHAE, YWHAG, YWHAH, YWHAQ, YWHAZ, ZFHX2, ZFPL1, ZFTRAF1, ZFYVE1, ZFYVE19, ZFYVE9, ZNF354C, ZNF440, ZNF618, ZNF707, ZYG11B, ZYX
Column: mmc6.xlsx-Infection_1-Gene
Caption: Supplementary File 6

Genes (1219): AARS1, ABCA2, ABCA6, ABCF1, ABHD11, ACAA1, ACAA2, ACAD9, ACADM, ACADS, ACADVL, ACAT2, ACLY, ACO2, ACOT13, ACP2, ACP6, ACSF2, ACSL1, ACSL4, ACTB, ACTBL2, ACTC1, ACTG1, ACTG2, ACTN1, ACTN4, ACTR1B, ADAM10, ADAM17, ADAM9, ADCY10, ADGRA3, ADGRF1, ADGRG6, ADH5, ADPGK, ADPRS, ADSS1, AFG3L2, AGA, AGFG1, AGR2, AGRN, AHNAK, AIFM1, AIMP1, AIP, AK2, AK4, AKAP12, AKR1B1, AKR1B15, AKR1C3, ALCAM, ALDH18A1, ALDH1A2, ALDH1A3, ALDH2, ALDH4A1, ALDH6A1, ALDH7A1, ALDH9A1, ALDOA, ALG9, ALK, ANGPT2, ANKRD44, ANP32A, ANP32E, ANXA1, ANXA11, ANXA2, ANXA3, ANXA4, ANXA5, AP1G2, APC, APEH, APMAP, APOB, APOL2, APP, APRT, ARCN1, ARF4, ARF6, ARK2N, ARPC1B, ARSB, ARSD, ARSL, ASAH1, ASPA, ASPH, ATG2A, ATIC, ATP1A1, ATP1A2, ATP1B3, ATP2A2, ATP2C1, ATP5F1A, ATP5F1B, ATP5F1D, ATP5ME, ATP5PB, ATP5PD, ATP5PO, ATP6AP1, ATP6V1B2, BANF1, BCKDHB, BCKDK, BDH1, BICC1, BID, BMPR2, BOLA2, BOLA3, BRD3, BSG, BTF3, BTF3L4, CACYBP, CALM1, CALR, CALU, CAND1, CANX, CAP1, CAPG, CAPNS1, CAPRIN1, CAPZA1, CAPZA2, CASK, CAST, CAT, CAVIN1, CBFB, CBR1, CBX1, CBX3, CBX5, CCDC30, CCDC47, CCDC6, CCDC88C, CCT2, CCT3, CCT4, CCT5, CCT6A, CCT7, CCT8, CD109, CD151, CD40, CD44, CD47, CD55, CD59, CD74, CD9, CDC45, CDC50B, CDCP1, CDH1, CDH13, CDH20, CDK13, CDKN2AIP, CDS2, CDV3, CDY2A, CEACAM1, CELF1, CEMIP2, CENPQ, CFAP44, CFL1, CHCHD10, CHCHD2, CHCHD3, CHCHD4, CHDH, CHMP4B, CIRBP, CKAP4, CLCA2, CLIC1, CLINT1, CLMN, CLPTM1, CLPTM1L, CLPX, CLTB, CLTC, CMPK1, CNBP, CNOT12, CNP, CNPY2, COL18A1, COL22A1, COL24A1, COLGALT1, COMT, COPE, COQ9, CORO1C, COTL1, COX17, COX5A, COX5B, COX6B1, COX7A2, CPD, CPNE1, CPSF7, CPVL, CRB2, CREG1, CRELD1, CRELD2, CRTAP, CRTC3, CRYZ, CSDE1, CSE1L, CSNK2A1, CSPG4, CSRP1, CTBP1, CTBP2, CTBS, CTNNA1, CTNNB1, CTNND1, CTSA, CTSB, CTSC, CTSD, CTSH, CTSL, CTSV, CTSZ, CTTN, CYB5A, CYB5B, CYB5R3, CYCS, DAZAP1, DBN1, DBNDD2, DBNL, DCAF6, DCBLD2, DCC, DCHS2, DCP1A, DCST2, DCTN1, DCTN3, DCTN6, DDAH1, DDB1, DDOST, DDRGK1, DDX39A, DDX6, DECR1, DHRS4, DHX36, DHX9, DLD, DLEC1, DLG1, DLST, DNAH9, DNAJA2, DNAJB11, DNAJC10, DNAJC19, DNAJC3, DOCK1, DOCK7, DOCK8, DPP7, DPYSL2, DR1, DSC2, DSG2, DSPP, DST, DTYMK, DUT, DYNC1H1, DYNC1I2, ECH1, ECI1, EDC4, EDF1, EEF1A1, EEF1D, EEF1G, EEF2, EFEMP1, EFNA5, EGFR, EHBP1L1, EIF1AY, EIF2A, EIF2AK3, EIF2S1, EIF3D, EIF3F, EIF3G, EIF3I, EIF3J, EIF4A1, EIF4G2, EIF5A, EIF6, ELAVL1, EMB, EMC1, EMC10, EMD, ENO1, EPB41L1, EPB41L2, EPB41L3, EPCAM, EPDR1, EPGN, EPRS1, EPS8, EQTN, ERAP2, ERBB2, ERBIN, ERGIC1, ERGIC3, ERH, ERLIN1, ERO1A, ERP29, ERVV-1, ESD, ESR1, ETFA, ETFB, ETHE1, EZR, F11R, F3, FAF1, FAF2, FAM114A2, FAM117B, FAM234A, FAM3C, FAM90A20, FARSA, FARSB, FASN, FDPS, FH, FKBP1A, FKBP2, FKBP3, FKBP4, FKBP9, FLNA, FLNB, FLOT2, FREM3, FSIP2, FUBP1, FUBP3, FUS, G3BP1, GAA, GABPA, GALC, GALNT2, GALNT3, GALNT7, GANAB, GAPDH, GART, GAS6, GATD3, GBA1, GCDH, GCSH, GDAP1L1, GDI2, GFM1, GFUS, GGH, GLB1, GLG1, GLS, GLUD1, GMFB, GMPS, GNAI2, GNAS, GNB1, GNB2, GNB4, GNS, GOLGA3, GOLGA5, GOLM1, GOSR2, GOT2, GPAM, GPD2, GPI, GPR155, GPRC5A, GRB7, GRIK5, GRN, GSDMD, GSK3B, GSN, GSR, GSS, GSTP1, H1-4, H6PD, HADH, HADHA, HADHB, HCFC1, HDGF, HDHD5, HDLBP, HES1, HEXB, HINT1, HINT2, HINT3, HIP1R, HIPK3, HK1, HLA-B, HLA-C, HLA-DPB1, HLA-DQB2, HLA-DRA, HLA-DRB1, HMCN1, HMGA1, HMGB1, HMGB3, HMGCS1, HMOX2, HNRNPA0, HNRNPA1, HNRNPA2B1, HNRNPA3, HNRNPAB, HNRNPC, HNRNPD, HNRNPDL, HNRNPF, HNRNPH1, HNRNPH2, HNRNPK, HNRNPL, HNRNPM, HNRNPU, HNRNPUL1, HNRNPUL2, HPRT1, HR, HSD17B10, HSD17B4, HSDL2, HSP90AA1, HSP90AB1, HSP90B1, HSPA1A, HSPA2, HSPA4, HSPA5, HSPA8, HSPA9, HSPB1, HSPD1, HSPE1, HSPG2, HSPH1, HTATIP2, HTATSF1, HTRA2, HUWE1, HYAL2, HYAL4, HYOU1, IARS1, ICAM1, IDH1, IDH2, IDH3A, IDH3B, IDH3G, IFI44, IFNE, IFT46, IGF2BP2, IGF2BP3, IGF2R, IGFBP3, IGFBP7, IKBIP, IL18, ILF2, ILF3, IMMT, IMPDH2, INF2, ISCA2, ITGA1, ITGA2, ITGA3, ITGA6, ITGAM, ITGAV, ITGB1, ITGB4, ITGB5, ITGB6, JUP, KALRN, KARS1, KATNBL1, KBTBD6, KCMF1, KCND3, KCNE1, KDM5C, KHSRP, KIAA0319L, KIF13B, KIF23, KIF5B, KIFC1, KLHL41, KLK6, KLRB1, KMT2C, KMT2E, KPNB1, KRT18, KRT19, KTI12, KTN1, L1CAM, L2HGDH, LACTB2, LAMA3, LAMA5, LAMB1, LAMB2, LAMC1, LAMP1, LAMP2, LAMP3, LAMTOR1, LASP1, LCN2, LCP1, LDHA, LDHB, LETM1, LGALS1, LGALS3BP, LGALSL, LGMN, LIN7C, LIPH, LMAN1, LMAN2, LMF2, LMNA, LMNB1, LOC102724594, LONP1, LRATD2, LRIG3, LRP1, LRRC23, LRRC59, LRRC8C, LRRFIP1, LRRN4, LRTM3, LSM4, LSR, LTA4H, LUC7L2, LUC7L3, LY6E, LY75, M6PR, MAD1L1, MAGED2, MAN2B1, MANF, MAP4, MAPK1, MAPRE1, MARCKSL1, MAST2, MASTL, MAT2A, MAT2B, MB, MBP, MCAM, MCCC1, MCCC2, MCM2, MCM3, MCM4, MCM6, MCM7, MDH1, MDH2, MEF2A, MEGF8, MEIOC, MELTF, MESD, METAP1, MICALL1, MIEN1, MIF, MIX23, MLEC, MME, MMUT, MON1B, MPST, MROH9, MRPL12, MRPL49, MRPS16, MRPS22, MRPS28, MSI2, MST1R, MTAP, MTDH, MTHFD1, MTPN, MVP, MX1, MYADM, MYH11, MYH9, MYL12B, MYL6, MYO16, MYOF, MYOM2, NAA10, NACA, NAE1, NAMPT, NANS, NAPA, NAPRT, NASP, NCAM1, NCEH1, NCR2, NCSTN, NDUFA8, NDUFB10, NDUFS1, NDUFS6, NELFE, NFIX, NHERF1, NIPSNAP1, NIT2, NLN, NLRP9, NMBR, NME1, NME2, NMUR2, NNT, NOLC1, NOMO3, NONO, NPC2, NPM1, NPTN, NR1D2, NRAS, NRROS, NSDHL, NSF, NT5E, NUCB1, NUCB2, NUCKS1, NUCLEOLIN, NUDC, NUF2, NUFIP2, NUP153, NUP210, NUTF2, NXPE2, NXPH3, NYNRIN, OCIAD1, ODR4, OGDH, OLA1, OPA1, OR2Z1, OR4D6, OS9, OSBPL8, OSMR, OTOP3, OXCT1, OXSM, P2RX4, P3H1, P4HA1, P4HA2, P4HB, P4HTM, PA2G4, PABPC1, PABPN1, PACS1, PAF1, PAFAH1B3, PAICS, PAPOLA, PARD6B, PAWR, PBXIP1, PC, PCBP1, PCBP2, PCBP4, PCDH11Y, PCNA, PCNX1, PDCD4, PDE6B, PDHA1, PDHB, PDHX, PDIA3, PDIA4, PDIA6, PDLIM7, PDXDC1, PEA15, PEF1, PEPD, PFKP, PFN1, PGAM5, PGAP3, PGD, PGK1, PGK2, PGLS, PGP, PGRMC1, PHB1, PHB2, PHF5A, PHGDH, PICALM, PIEZO2, PIGT, PIN1, PIP4K2C, PITPNB, PKD2, PKM, PLAUR, PLBD2, PLCB2, PLIN2, PLIN3, PLOD1, PLOD2, PLOD3, PLP2, PLS1, PLXNB2, PLXNC1, PML, PMPCB, PNPT1, POFUT1, POFUT4, POGLUT3, POLE3, POLG, POMK, PON2, POR, POTEJ, PPA1, PPIA, PPIB, PPL, PPM1G, PPME1, PPP1R11, PPP1R12A, PPP2CB, PPP4R2, PPT1, PRDX1, PRDX2, PRDX3, PRDX4, PRDX5, PRDX6, PRKAR2A, PRKCSH, PRKDC, PROKR1, PROM1, PRPF19, PRPF38B, PRPF8, PRPS2, PRRC1, PRRC2A, PRRC2C, PSAP, PSEN1, PSIP1, PSMA1, PSMA2, PSMA3, PSMA4, PSMA5, PSMA6, PSMA7, PSMB2, PSMB3, PSMB6, PSMB7, PSMB9, PSMC1, PSMC2, PSMC3, PSMC4, PSMC5, PSMC6, PSMD11, PSMD3, PSMD4, PSMD7, PSME1, PSME2, PTBP1, PTGS2, PTK7, PTMA, PTPRD, PTPRF, PTPRJ, PTPRK, PTPRR, PTPRT, PUF60, PURB, PVR, PYCR1, PYCR2, PYGB, QSER1, QSOX1, RAB11A, RAB11FIP2, RAB23, RAB5A, RAB5C, RAB6C, RAB7A, RAC1, RACK1, RALA, RALB, RALY, RAP1B, RAPGEF2, RASGEF1C, RBBP4, RBBP7, RBM3, RBM4, RCC2, RCN1, RCN2, RDH11, RESF1, REXO2, RHOG, RIDA, RIOK3, RNASET2, RNF133, RNF185, RNMT, RNPEP, ROR1, RORB, RPA3, RPL10A, RPL12, RPL13, RPL13A, RPL17, RPL18, RPL21, RPL22, RPL23, RPL30, RPL32, RPL37A, RPL4, RPL5, RPL6, RPL7A, RPL8, RPL9, RPLP0, RPLP1, RPLP2, RPN1, RPN2, RPRD1B, RPRML, RPS10, RPS12, RPS14, RPS18, RPS19, RPS21, RPS23, RPS3A, RPS4Y1, RPS5, RPS6, RPS7, RPS8, RPSA, RRAS, RRBP1, RSF1, RSPH4A, RTCB, RTN3, RTN4, RUSF1, RUVBL1, RUVBL2, RYBP, S100A10, S100A11, S100A14, S100A6, SAE1, SAMM50, SARNP, SBDS, SCAMP1, SCAMP2, SCCPDH, SCD, SCN1B, SCN7A, SCRIB, SCRN1, SCTR, SDF2, SDF2L1, SDF4, SDHA, SEC62, SEL1L, SEMA4B, SEMA7A, SENP7, SERBP1, SERPINA1, SERPINA3, SERPINB5, SERPING1, SF3A1, SF3A3, SF3B2, SF3B3, SFN, SH3BGRL3, SHMT2, SIGLEC1, SKIC8, SLC25A5, SLC2A14, SLC3A2, SLC44A1, SLC7A8, SLITRK6, SMARCA4, SMS, SNCA, SND1, SNRPA1, SNRPC, SNRPD2, SNRPD3, SNRPE, SNX27, SOD1, SOD2, SOD3, SPATS2L, SPCS2, SPINT2, SPOCK2, SPTAN1, SPTBN1, SPTLC1, SQOR, SRP14, SRP19, SRP9, SRSF1, SRSF11, SRSF3, SRSF5, SRSF9, SSB, SSBP1, SSBP2, SSR1, SSR2, SSR4, ST14, STAT5B, STAU1, STIM1, STIP1, STK39, STOML2, STT3A, STT3B, STX5, STX7, STXBP3, SUB1, SUCLG1, SUCLG2, SUGT1, SUMF1, SUMO2, SUN2, SYAP1, SYNCRIP, SYNJ2BP, SYNPO2, SYPL1, TACO1, TACSTD2, TAF15, TAF6, TAGLN2, TANC1, TAP1, TAP2, TAPBP, TARDBP, TAT, TBC1D30, TBCB, TBL1XR1, TCP1, TEFM, TEX10, TFRC, TGM2, THBS1, THUMPD1, TIAL1, TIMCC, TIMM13, TIMM9, TIMP1, TKT, TLN1, TM2D2, TMED10, TMED4, TMED9, TMEM263, TMPO, TMSB4X, TMTC4, TMX1, TMX3, TOMM34, TOMM40, TOMM70, TOR1AIP1, TOR1AIP2, TOR4A, TPBG, TPD52, TPD52L1, TPD52L2, TPI1, TPP1, TPR, TPT1, TRAP1, TRIM28, TRIO, TRMT10C, TSC22D1, TSC22D2, TSFM, TSNAX, TSPAN31, TST, TTLL4, TUBA1B, TUBA1C, TUBA4A, TUBB, TUBB4B, TUBGCP6, TUFM, TXN, TXNDC12, TXNDC15, TXNDC17, TXNDC5, TXNL1, TXNRD1, U2AF2, UBA1, UBA2, UBAP2L, UBB, UBE2I, UBE2L3, UBE2Q1, UBLCP1, UBQLN2, UBQLN4, UBR4, UBTF, UBXN4, UFD1, UGGT1, UGT1A9, UQCRB, UQCRC1, UQCRC2, USH2A, USO1, VCL, VCP, VDAC1, VDAC2, VDAC3, VIM, VN1R2, VN1R3, VPS26B, VTA1, VTCN1, VWDE, WASL, WDR1, WDR76, WFDC2, WNK1, XRCC5, YBX1, YIPF2, YIPF5, YPEL5, YTHDF1, YWHAB, YWHAG, YWHAH, YWHAQ, YWHAZ, ZBED4, ZBED5, ZC3HAV1, ZNF490, ZYX
Column: mmc6.xlsx-Infection_2-Gene
Caption: Supplementary File 6

Genes (1193): AARS1, AASDH, ABCA13, ABI2, ACAA1, ACAA2, ACADM, ACADVL, ACAT2, ACLY, ACO2, ACOT13, ACP1, ACP2, ACSL1, ACTB, ACTBL2, ACTC1, ACTG1, ACTN1, ACTN4, ACTR1A, ADAM10, ADAM17, ADAM28, ADAM9, ADAMTS9, ADAR, ADCY10, ADCY3, ADGRD1, ADGRD2, ADGRF1, ADH5, ADPRS, ADRM1, AFDN, AGBL4, AGPS, AGR2, AGRN, AGXT, AHCY, AHNAK, AIFM1, AIMP1, AIP, AK2, AK4, AKAP12, AKR1B1, AKR1C3, ALCAM, ALDH18A1, ALDH1A2, ALDH1A3, ALDH1B1, ALDH2, ALDH7A1, ALDOA, ALYREF, AMHR2, ANK3, ANKRD52, ANP32A, ANXA1, ANXA11, ANXA2, ANXA3, ANXA4, ANXA5, APC2, APEH, APMAP, APOL2, APP, ARCN1, ARF4, ARF5, ARF6, ARFGAP2, ARHGAP18, ARHGAP27, ARHGDIA, ARHGDIB, ARK2C, ARK2N, ARL8A, ARPC1A, ARPC4, ARSD, ARSL, ASAH1, ASPH, ASPRV1, ATIC, ATOSA, ATP1A1, ATP2A2, ATP2C1, ATP5F1A, ATP5F1B, ATP5ME, ATP5PD, ATP5PO, ATP6AP1, ATP6V1B2, ATXN7L2, AURKC, BAIAP2L1, BANF1, BCKDHB, BCL2L14, BDH1, BICC1, BID, BLVRB, BOLA2, BOLA3, BSDC1, BSG, BSN, BTF3, BTF3L4, CACYBP, CADM4, CALM1, CALR, CALU, CAMK2D, CAND1, CANX, CAP1, CAPG, CAPRIN1, CAPZA1, CAPZA2, CARHSP1, CAST, CAT, CATSPERG, CAVIN1, CBFB, CBL, CBX1, CBX3, CBX5, CCDC178, CCDC27, CCDC47, CCDC51, CCDC6, CCR9, CCT2, CCT3, CCT4, CCT5, CCT6A, CCT7, CCT8, CD151, CD276, CD2AP, CD40, CD44, CD47, CD55, CD59, CD9, CDC23, CDC50B, CDCA8, CDCP1, CDH1, CDKN2AIP, CDV3, CEACAM1, CEACAM5, CELF1, CEMIP2, CEP126, CFDP1, CFL1, CHCHD10, CHCHD2, CHCHD4, CHDH, CHGA, CHMP4B, CHST8, CIRBP, CKAP4, CKS2, CLCN4, CLIC1, CLINT1, CLMN, CLN5, CLPTM1, CLPX, CLTB, CLTC, CMPK1, CNNM4, CNOT12, CNOT2, CNPY2, COL26A1, COL6A6, COLGALT1, COMT, COPB2, COPE, COPS4, COTL1, COX17, COX5A, COX5B, COX6B1, COX7A2, CPD, CPNE1, CPSF6, CPSF7, CPT1A, CPVL, CREG1, CRELD1, CRELD2, CRISPLD2, CROT, CRTAP, CRYZ, CSDE1, CSE1L, CSF3R, CSMD2, CSNK2A1, CSNK2A2, CSRP1, CTBP1, CTBS, CTNNA1, CTNND1, CTSA, CTSB, CTSC, CTSD, CTSH, CTSL, CTSV, CTTN, CYB5A, CYB5B, CYB5R3, CYCS, CYFIP2, DAZAP1, DBN1, DBNDD2, DBNL, DCAF17, DCBLD2, DCP1A, DCST2, DCTN2, DCTN6, DDAH1, DDAH2, DDB1, DDOST, DDRGK1, DDX17, DDX39A, DDX3X, DDX5, DECR1, DHRS4, DHRS9, DHX36, DHX9, DIP2B, DISP3, DLD, DLG1, DLST, DMXL2, DNAH3, DNAH9, DNAJA2, DNAJC10, DNAJC3, DNHD1, DNPH1, DPYSL2, DR1, DRD5, DSG2, DTYMK, DUT, DYNC1H1, DYNC1I2, EBF2, ECH1, ECHS1, ECI1, EDC4, EDF1, EEF1A1, EEF1B2, EEF1D, EEF1G, EEF2, EEPD1, EFCAB6, EFNA5, EGFR, EIF1, EIF1AY, EIF1B, EIF2A, EIF2AK2, EIF2S1, EIF3D, EIF3F, EIF3G, EIF3H, EIF3J, EIF4A1, EIF4H, EIF5A, EIF6, ELAVL1, EMC1, EMC10, EMC3, ENO1, ENPEP, EPB41L1, EPB41L2, EPCAM, EPHA6, EPRS1, EPS8, ERAP2, ERBB2, ERGIC1, ERLIN1, ERO1A, ESD, ETFA, ETFB, ETHE1, EVA1C, EXPH5, EZR, F11R, F3, FABP5, FAF2, FAM124A, FAM199X, FAM3C, FARSA, FARSB, FASN, FAT4, FCGR1A, FDPS, FH, FKBP14, FKBP1A, FKBP2, FKBP3, FKBP4, FKBP9, FLNA, FLNB, FLOT2, FOLR1, FRAS1, FREM3, FSCN1, FUS, FXR1, FXR2, FZD10, G3BP1, G3BP2, G6PD, GAA, GALNT2, GALNT3, GANAB, GAPDH, GART, GATD3, GBA1, GCDH, GCN1, GCSH, GDI2, GFM1, GFY, GIT2, GLB1, GLG1, GLO1, GLRX3, GLUD1, GMDS, GMPPA, GMPS, GNAI2, GNAS, GNB1, GNB2, GNB4, GNS, GOLGA6L19, GOLM1, GOPC, GOSR2, GOT2, GPAM, GPD2, GPI, GPRC5A, GRB7, GREB1L, GRIN1, GRN, GRWD1, GSDMD, GSK3B, GSN, GSPT1, GSR, GSS, GSTP1, H2AZ1, H3-3A, HADH, HADHA, HADHB, HCFC1, HCRTR2, HDGF, HDLBP, HERC1, HEXB, HINT1, HINT2, HIP1R, HK1, HLA-A, HLA-B, HLA-C, HLA-DPB1, HLA-DQB2, HLA-DRB1, HLA-G, HMCN2, HMGA1, HMGB3, HMGCL, HMGCS1, HMGXB3, HMOX2, HNRNPA0, HNRNPA1, HNRNPA2B1, HNRNPA3, HNRNPAB, HNRNPC, HNRNPD, HNRNPDL, HNRNPF, HNRNPH1, HNRNPK, HNRNPL, HNRNPU, HNRNPUL1, HNRNPUL2, HPRT1, HSD17B10, HSD17B4, HSP90AA1, HSP90AB1, HSP90B1, HSPA13, HSPA1A, HSPA4, HSPA5, HSPA8, HSPA9, HSPB1, HSPD1, HSPE1, HSPG2, HSPH1, HTATIP2, HTATSF1, HTRA2, HYOU1, IARS1, ICAM1, IDH1, IDH2, IDH3A, IDH3G, IDI1, IGBP1, IGF2R, IGFBP3, IGSF1, IKBIP, IL17RC, IL18, ILF2, ILF3, ILKAP, IMMT, IMPDH2, INF2, IQGAP1, ISCA2, ITGA1, ITGA2, ITGA3, ITGA6, ITGAV, ITGB1, ITGB2, ITGB4, ITGB5, ITGB6, JUP, KCMF1, KDM3B, KDM5D, KHSRP, KIAA0319L, KIF27, KIF9, KIR3DL1, KLC1, KLK6, KMT2C, KPNB1, KRT17, KRT18, KRT19, KRT8, KTN1, L1CAM, LACTB2, LAIR1, LAMA2, LAMA3, LAMA5, LAMB1, LAMB2, LAMC1, LAMP1, LAMP2, LAMP3, LARS1, LBR, LCN2, LCP1, LDHA, LDHB, LETM1, LGALS1, LGALS3BP, LGALSL, LGMN, LIFR, LIN7C, LMAN1, LMAN2, LMCD1, LMF2, LMNA, LMNB1, LMO1, LOC102724594, LRIG3, LRP1, LRP1B, LRRC4, LRRC59, LRRCC1, LRRFIP1, LSAMP, LSM14A, LSM2, LTA4H, LTB4R, LUC7L2, LY6E, LY75, M6PR, MACROD1, MAN2B1, MANF, MAOB, MAP3K13, MAP4, MAPK1, MAPRE1, MARCKS, MARCKSL1, MAT2B, MCCC1, MCM2, MCM3, MCM4, MCM7, MDH1, MDH2, MED15, MEF2A, MEGF8, MELTF, MESD, METAP1, MIEN1, MIF, MINPP1, MIX23, MME, MRPL12, MRPL49, MRPL9, MRPS2, MRPS22, MRPS28, MSI2, MST1R, MT-CO1, MTAP, MTDH, MTHFD1, MTPN, MUC5AC, MUTYH, MVP, MX1, MXRA5, MYADM, MYCBP2, MYH11, MYH9, MYL12B, MYL6, MYOF, MYT1L, MZB1, NAA10, NACA, NAE1, NAMPT, NANS, NAPA, NASP, NBL1, NCAN, NCEH1, NCSTN, NDST2, NDUFA5, NDUFA8, NDUFB10, NDUFS2, NDUFS6, NDUFS8, NDUFV1, NF1, NHERF1, NIPSNAP1, NIPSNAP2, NIT2, NLN, NLRP1, NME1, NME2, NMI, NNT, NOM1, NOMO3, NONO, NPC2, NPEPPS, NPM1, NPM3, NPTN, NRAS, NSDHL, NSF, NT5E, NTNG1, NUCB1, NUCB2, NUCKS1, NUCLEOLIN, NUDC, NUFIP2, NUP210, NUTF2, OCIAD1, OGDH, OLA1, OLFM1, OPA1, OPRM1, OR6S1, OTOF, OXCT1, OXSM, P2RX4, P3H1, P4HA1, P4HA2, P4HA3, P4HB, P4HTM, PA2G4, PABPC1, PABPN1, PACSIN2, PAFAH1B2, PARD6B, PARK7, PARP9, PATJ, PBXIP1, PC, PCBP1, PCBP2, PCDHGB2, PCDHGB3, PDCD6IP, PDHA1, PDHB, PDHX, PDIA3, PDIA4, PDIA6, PDLIM7, PDZRN4, PEA15, PEAR1, PEPD, PFDN2, PFKP, PFN1, PFN2, PGAM1, PGAM5, PGAP3, PGGT1B, PGK1, PGK2, PGLS, PGP, PGRMC1, PHB1, PHB2, PHGDH, PHLDB1, PICALM, PIEZO2, PIGN, PIGT, PIK3AP1, PITPNB, PITPNM2, PKD1L2, PKHD1, PKM, PKP3, PLAAT3, PLAUR, PLD3, PLEC, PLIN3, PLOD2, PLP2, PLS1, PLXNA1, PLXNB2, PML, PMPCB, PNMA2, PNPT1, POFUT1, POGLUT3, POLA1, POLR1C, POLR2C, POMK, PON2, POR, POTEJ, PPA1, PPIA, PPIB, PPL, PPME1, PPP1R11, PPP1R21, PPP1R7, PPP2CB, PPP2R1A, PPP2R5D, PPP4R2, PPT1, PRDM16, PRDX1, PRDX2, PRDX3, PRDX4, PRDX5, PRDX6, PRICKLE2, PRKAR2A, PRKCSH, PRPF19, PRPF38B, PRPF4, PRRC1, PSAP, PSMA1, PSMA2, PSMA3, PSMA5, PSMA6, PSMA7, PSMB2, PSMB6, PSMB7, PSMB9, PSMC1, PSMC3, PSMC4, PSMC5, PSMC6, PSMD1, PSMD11, PSMD4, PSMD7, PSME2, PTBP1, PTGER2, PTGS2, PTMA, PTPN13, PTPN14, PTPN3, PTPRJ, PTRH1, PUF60, PURB, PVR, PYCR1, PYCR2, RAB11A, RAB5A, RAB5C, RAB6A, RAB6C, RAB7A, RAC1, RACK1, RAD21L1, RAD23B, RAG2, RALA, RALB, RALGAPB, RALY, RAN, RANBP17, RAP1B, RASSF7, RBBP4, RBBP7, RBM3, RBM4B, RCC2, RCN1, REXO2, RGPD3, RGS3, RHBDD1, RHEB, RHOG, RIBC1, RIDA, RMND5A, RNASE6, RNASET2, RNF149, ROBO4, ROR1, RPA3, RPL10, RPL12, RPL13A, RPL14, RPL17, RPL18, RPL21, RPL22, RPL23, RPL3, RPL30, RPL32, RPL4, RPL5, RPL6, RPL7, RPL7A, RPL8, RPL9, RPLP0, RPLP1, RPLP2, RPN1, RPN2, RPS10, RPS12, RPS14, RPS18, RPS20, RPS21, RPS23, RPS3, RPS3A, RPS4X, RPS5, RPS6, RPS7, RPS8, RPSA, RTCB, RTN3, RTN4, RTN4R, RUFY1, RUSF1, RUVBL1, RUVBL2, RYBP, S100A11, S100A14, S100A6, SAE1, SALL4, SAMM50, SBDS, SCCPDH, SCD, SCMH1, SCRIB, SCRN1, SDF2, SDF4, SDHA, SEC24B, SEC24D, SEL1L, SEL1L3, SEMA3C, SEMA4B, SEMA7A, SENP6, SERBP1, SERPINA3, SERPINB5, SERPING1, SERPINH1, SET, SF3A3, SF3B2, SF3B5, SFN, SGCD, SH3BGRL, SH3BGRL3, SHISA8, SHMT2, SI, SIRPA, SKIC8, SLC15A1, SLC25A3, SLC25A5, SLC27A5, SLC38A3, SLC39A10, SLC3A2, SLC41A2, SLC44A1, SLC44A2, SLC5A2, SLCO1A2, SMARCC2, SMS, SNCA, SND1, SNRPA1, SNRPC, SNRPD2, SNRPD3, SNRPE, SNX12, SNX27, SNX5, SOD1, SORT1, SPG11, SPINT2, SPOCK2, SPTAN1, SPTBN1, SPTLC1, SRP14, SRP19, SRP68, SRP9, SRRT, SRSF1, SRSF11, SRSF3, SRSF9, SSB, SSBP1, SSR2, SSR4, ST14, STAP1, STAU1, STIM1, STIP1, STK39, STOML2, STT3A, STT3B, STX16, STX7, SUB1, SUCLG1, SUCLG2, SULF2, SUMO3, SUSD1, SYAP1, SYDE2, SYNCRIP, SYNRG, TACSTD2, TAF15, TAGLN2, TANK, TAP1, TAP2, TBL1XR1, TCP1, TECPR1, TEPSIN, TFRC, TGM2, THBS1, TIAL1, TIMM8A, TIMM9, TKT, TLN1, TM2D3, TMC1, TMC2, TMC7, TMED10, TMED4, TMED9, TMEM123, TMEM263, TMEM43, TMEM51, TMEM63A, TMPO, TMSB4X, TNFRSF21, TNK1, TNRC6C, TOMM34, TOMM40, TOMM70, TOR1AIP1, TOR1AIP2, TOR2A, TPD52, TPD52L2, TPI1, TPP1, TPR, TPT1, TPTE, TRHDE, TRIM28, TRIP10, TSC22D2, TSFM, TSNAX, TSPAN8, TST, TUBA1B, TUBA1C, TUBA4A, TUBB, TUBB3, TUBB4B, TUBB6, TUFM, TXN, TXN2, TXNDC12, TXNDC15, TXNDC17, TXNDC5, TXNRD1, U2AF2, UBA1, UBA2, UBAP2L, UBASH3B, UBB, UBE2I, UBE2L3, UBE2Z, UBLCP1, UBR2, UBXN4, UGT1A9, UGT2B17, UNC5D, UQCRB, UQCRC1, UQCRC2, USO1, VASP, VAT1, VCAN, VCL, VCP, VDAC1, VDAC2, VIM, VPS13B, VPS37B, VTCN1, WARS2, WASL, WDR1, WDR35, WFDC2, WIPF2, XPO1, XRCC5, XRCC6, YBX1, YIPF2, YIPF5, YPEL5, YWHAB, YWHAE, YWHAG, YWHAH, YWHAQ, YWHAZ, ZC3H10, ZFPL1, ZGRF1, ZMYM2, ZNF510, ZNF532, ZNF678, ZNF839, ZPR1, ZYX
Column: mmc6.xlsx-Infection_3-Gene
Caption: Supplementary File 6

Paper: PMC10580047 (part 2 of 6)
